Gene lists read by software from the paper's tables and supplementary files (Rummagene). Names were converted to human gene symbols, whatever the organism studied; row order is not kept.

Genes (6): IRF9, IL10RB, STAT2, TYK2, JAK1, STAT1
Column: KONI_A_2284483_SM8359.docx-0-gene_symbol
Caption: Suppemental Material.docx  Click here for additional data file

Paper: PMC10732682
